Paper: PMC10579631
Source: Rummagene, which extracts columns of genes from supplementary tables. Genes are given as human symbols even where the study used another organism, and not in the table's order.

Column: DAD2-15-e12490-s002.docx-0-Gene_Name
Caption: measurements of cognitive function over 2 years. The study design is illustrated in Figure **S1**  Supporting Information  Click here for additional data file
Genes (85): A2M, ACE, ACP3, AFP, AGER, AGT, AHSG, AMBP, ANGPT2, APCS, APOA2, APOA4, APOB, APOC1, APOC3, APOE, APOH, AXL, B2M, C3, CALCA, CCL18, CCL22, CCL23, CCL26, CCL3, CCR4, CD40, CD5L, CEACAM5, CFH, CGA, CKM, CLU, CRP, CSF1, CST3, CXCL10, CXCL13, CXCL9, EGFR, F7, FABP3, FAS, GH1, HAVCR1, HBEGF, HGF, HP, ICAM1, IGFBP3, IL13, IL16, IL18, IL3, IL6R, LPA, MB, MMP7, NPPB, PAPPA, PGF, PPY, PRL, PROS1, PYY, RETN, SERPINA1, SERPINA7, SLC22A17, SPP1, TF, TFF3, THBD, TNC, TNF, TNFRSF1B, TNFSF10, TSHB, TTR, UMOD, VCAM1, VEGFA, VTN, VWF
